Paper: PMC5714503
Source: Rummagene, which extracts columns of genes from supplementary tables. Genes are given as human symbols even where the study used another organism, and not in the table's order.

Column: supp_fj.201601244RR_Supplemental_Data2.docx-0-Gene
Caption: Supplemental Data
Genes (8): NOX4, HMOX1, NCF1, GAPDH, NOX1, CYBA, NOS3, AKT1
